Gene lists read by software from the paper's tables and supplementary files (Rummagene). Names were converted to human gene symbols, whatever the organism studied; row order is not kept.

Genes (10): AGPS, YWHAZ, ARHGAP4, KREMEN1, ECH1, APOL3, CES3, ZFYVE26, DACT2, GARIN5B
Column: supplementary_materials_ddac210.docx-1-Gene
Caption: 20s. The mother had abnormal behavior, such as mood fluctuation, irritability, self-giggle and self-talking (**Supplementary Material, Table S1**)  Click here for additional data file

Paper: PMC9851741
